Source: Rummagene, which extracts columns of genes from supplementary tables. Genes are given as human symbols even where the study used another organism, and not in the table's order.

Genes (47): ASNS, NECAB2, IGFN1, PLK3, SLC34A3, CXCL2, GNG13, PCK2, PHGDH, ICAM1, SPRY4, HSPA1B, NIBAN1, PNPLA7, GDF15, CDK5RAP3, TRAF1, MST1, CLGN, LIME1, PIP5KL1, CSF1, IL3RA, NFKB2, SPRN, IRAK2, COL25A1, PRSS53, RNF207, PTP4A3, ETV5, GCH1, STX11, HAP1, RELB, AMH, COXFA4L2, DNAH1, HSPA1A, BEST1, UNC13A, TNFRSF10D, GPC2, GPX3, IL6, PCDH1, ANK2
Column: mmc4.xlsx-up_down-symbol

Genes (40): S100A4, KCNJ16, CLDN2, MUC3A, LDLRAD4, INSL4, WDR44, RARRES2, CASP9, DCN, CYP24A1, MAMDC2, GJB5, HNF4A, SLC6A19, NR4A2, MYT1L, CRISPLD1, ARSB, ALPG, ALPP, EMP1, KDM7A, CLIC3, KLF9, ABCA13, TSHZ2, MYPN, CAV1, TGFBR1, ALPI, GRK7, ATP1B1, ARHGDIB, PZP, CACNB2, GABRB3, KLHL13, RASGEF1B, PRSS23
Column: mmc4.xlsx-up_down-symbol_1

Paper: PMC10924172
